Paper: PMC3153999
Source: Rummagene, which extracts columns of genes from supplementary tables. Genes are given as human symbols even where the study used another organism, and not in the table's order.

Column: jbmr0025-1572-SD2.doc-0-Gene
Caption: T-scores (mean = −0.53, SD = 2.01) in this population are given in Supplemental **Fig. S1**
Genes (8): ATG12, ATG7, PRKAA2, BECN1, IFNA13, GABARAPL1, PIK3C3, ATG5

Column: jbmr0025-1572.nxml--Gene_symbol
Caption: selected to represent the p values of the 13 leading-edge genes is given in **Table 4**  The Most Significant SNPs Mapped to the Leading-Edge Genes of the ROA PathwayIFNA14ATG12IFNA21IFNA5IFNA17IFNA8IFNA16IFNA4IFNA7ATG7IFNA13PIK3C3ATG5
Genes (25): ATG3, IFNA16, BECN1, IFNG, IFNA7, ATG5, ATG12, IFNA8, IFNA14, PIK3R4, IFNA17, IFNA21, IFNA10, IFNA4, ULK2, ATG7, PRKAA1, IFNA1, IFNA2, IFNA6, PRKAA2, IFNA5, GABARAPL1, PIK3C3, IFNA13

Column: jbmr0025-1572.nxml--Gene
Genes (13): IFNA7, IFNA14, IFNA5, ATG7, ATG12, IFNA8, IFNA13, IFNA21, IFNA17, ATG5, PIK3C3, IFNA16, IFNA4
